Gene lists read by software from the paper's tables and supplementary files (Rummagene). Names were converted to human gene symbols, whatever the organism studied; row order is not kept.

Genes (22): APOE BDNF CCL2 COMT CRH DBH FKBP5 HTR1A IDO1 IFNAR1 IFNG IFNL3 IL1A IL1B IL6 MT-CO2 PLA2G4A POMC SLC6A3 SLC6A4 TNF TPH2
Column: v1.xml-Table_1-Genesymbol

Paper: PMC3741070
